Paper: PMC12193642
Gene lists read by software from the paper's tables and supplementary files (Rummagene). Names were converted to human gene symbols, whatever the organism studied; row order is not kept.

Column: ijms-26-05875.nxml-Table_A4-Primers
Genes (5): RFX5, CHEK1, MPEG1, MARCO, WDFY3
